Paper: PMC8324931
Source: Rummagene, which extracts columns of genes from supplementary tables. Genes are given as human symbols even where the study used another organism, and not in the table's order.

Column: main.nxml--Genotype
Caption: Iran. Information on coordinate and habitat characteristics of the sampling locations is presented in **Table 1**  Information of 10 C. spinosa accessions investigated in the present studyG1G2G3G4G5G6G7G8G9G10
Genes (6): BAG6, C6orf47, CLIC1, GPANK1, MSH5, PRB3
